Gene lists read by software from the paper's tables and supplementary files (Rummagene). Names were converted to human gene symbols, whatever the organism studied; row order is not kept.

Genes (49): ADCY6, ADRA2A, AMT, ARAP1, ARL15, BLTP3A, C2CD4A, CDKAL1, CDKN2B, CRY2, DNLZ, DPYSL5, ELP1, FADS1, FAM13A, FOXA2, G6PC3, GCK, GCKR, GIPR, GLIS3, GLS2, GRB10, GRB14, HIP1, IGF1, IGF2BP2, IRS1, KL, LYPLAL1, MADD, OR4S1, P2RX2, PCSK1, PDGFC, PDX1, PEPD, PPARG, PPP1R3B, PROX1, RREB1, RSPO3, SLC2A2, SLC30A8, TCF7L2, TET2, TOP1, WARS1, ZBED3
Column: 125_2017_4405_MOESM2_ESM.xlsx-Table_3-Unnamed_3
Caption: were measured using standard assays, at laboratories specific to each PAGE site (ESM Table **1**)  (XLSX 71 kb)

Genes (83): ACSL1, ADCY5, ADRA2A, AKAP6, AMT, ARAP1, ARL15, BIK, BLK, BLTP3A, CCER1, CDKAL1, CDKN2B, CHL1, CNTNAP2, CREB3L1, CRY2, DEFB134, DGKB, DPYSL5, ELP1, ERBB4, FADS1, FAM13A, FAM168A, FOXA2, FOXN3, FTO, G6PC2, GCK, GCKR, GIPR, GLIS3, GLS2, GRB10, GRB14, GRHL3, HIP1, HLA-C, IGF1, IGF2BP2, IRS1, KDM2B, KL, LMO1, LYPLAL1, MADD, MAF, MAFB, MAP3K19, MFHAS1, MRPL33, MTNR1B, NFE2L3, OR4S1, P2RX2, PCSK1, PCSK2, PDGFC, PDX1, PEPD, PPARG, PPP1R3B, PRICKLE2, PROX1, PTCHD3, RBFOX1, RREB1, RSPO3, SFMBT2, SIX5, SLC2A1, SPRY2, SULF1, SYN2, TCF7L2, TET2, TOP1, TUBA3C, WARS1, ZBED3, ZBTB9, ZNF354A
Column: 125_2017_4405_MOESM2_ESM.xlsx-Table_4-Table_4_Known_glycaemic_trait_regions_used_for_Manhattan_plots
Caption: were measured using standard assays, at laboratories specific to each PAGE site (ESM Table **1**)  (XLSX 71 kb)

Genes (37): ADCY5, ADRA2A, AMT, ARAP1, C2CD4A, C2CD4B, CDKAL1, CDKN2B, CRY2, DNLZ, DPYSL5, ELP1, FADS2, FOXA2, G6PC2, GCK, GCKR, GIPR, GLIS3, GLS2, GRB10, IGF2BP2, KL, MADD, OR4S1, P2RX2, PCSK1, PDX1, PPP1R3B, PROX1, RREB1, SLC2A2, SLC30A8, TCF7L2, TOP1, WARS1, ZBED3
Column: 125_2017_4405_MOESM2_ESM.xlsx-Table_5-Unnamed_3
Caption: were measured using standard assays, at laboratories specific to each PAGE site (ESM Table **1**)  (XLSX 71 kb)

Genes (16): ARL15, BLTP3A, FAM13A, GCKR, GRB14, HIP1, IGF1, IRS1, LYPLAL1, PDGFC, PEPD, PPARG, PPP1R3B, RSPO3, TCF7L2, TET2
Column: 125_2017_4405_MOESM2_ESM.xlsx-Table_6-Unnamed_3
Caption: were measured using standard assays, at laboratories specific to each PAGE site (ESM Table **1**)  (XLSX 71 kb)

Genes (16): ADCY5, DGKB, FADS1, FADS2, G6PC2, GCK, GCKR, GLIS3, H1-2, H4C1, H4C2, MTNR1B, PROX1, SLC17A2, SLC2A2, TRIM38
Column: 125_2017_4405_MOESM2_ESM.xlsx-Table_7-Unnamed_9
Caption: were measured using standard assays, at laboratories specific to each PAGE site (ESM Table **1**)  (XLSX 71 kb)

Paper: PMC5918310
